Paper: PMC5256985
Source: Rummagene, which extracts columns of genes from supplementary tables. Genes are given as human symbols even where the study used another organism, and not in the table's order.

Column: pone.0170025.s003.xls-Outliers-Symbol
Caption: module (with 58 genes, ME9), and the twelfth largest module (with 52 genes, ME12) (**S3 File**)  The gene lists corresponding to the three selected modules.The gene symbol, Entrez ID, and the weight of each gene in the corresponding selected module is reported.(XLS)  Click here for additional data file
Genes (1244): AARD, ABCA3, ABCB9, ABCC2, ABCC5, ABCG2, ABHD17C, ABHD2, ABLIM3, ACADL, ACCS, ACIN1, ACOX2, ACSL1, ACTN2, ACTRT3, ADAM21, ADAM30, ADAMTS13, ADAMTS18, ADAMTS4, ADAMTS7, ADAMTS9, ADAR, ADGRG1, ADGRG7, ADH1C, ADI1, ADIPOQ, ADM, ADORA1, ADRB1, ADSS1, AFAP1, AFF2, AFM, AGO2, AHRR, AIFM1, AKAP14, AKR7A3, ALG14, ALG2, ALK, ALX1, AMELX, AMER1, AMIGO1, ANAPC5, ANAPC7, ANKLE1, ANKLE2, ANKRD23, ANKRD45, ANKRD53, ANKS4B, ANXA2, AP4S1, APBA2, APLN, APOL5, APOLD1, APTX, AQP2, AQP6, AR, ARFIP2, ARG2, ARHGAP28, ARHGAP31, ARHGAP6, ARHGEF10, ARHGEF16, ARHGEF28, ARHGEF7, ARL16, ARPC5L, ARRDC4, ARSD, ARSH, ARX, ASB12, ASB4, ASCC1, ASCL1, ASTN2, ASXL3, ATCAY, ATOH8, ATOSB, ATP10B, ATP11A, ATP1B1, ATP1B4, ATP2B4, ATP5F1A, ATP6V1B1, ATP6V1G1, ATP9A, ATP9B, ATXN7L2, AVPR1B, B3GLCT, BAG1, BAGE, BAHCC1, BANP, BCAN, BCHE, BCL9, BEAN1, BEX2, BFSP1, BMP2, BMP6, BMX, BOLL, BPIFB1, BSX, BTBD19, BTNL2, C12orf43, C16orf78, C16orf86, C17orf67, C19orf12, C19orf18, C1QTNF4, C1orf115, C1orf21, C1orf226, C1orf50, C20orf96, C2CD3, C2orf72, C2orf78, C4orf51, CA8, CABLES1, CACNA1B, CACNG5, CADM1, CADPS2, CALB1, CALHM3, CAMK2A, CAMK2B, CAMKK1, CAP1, CASQ2, CATSPER1, CATSPER2, CATSPERZ, CBLN2, CCDC142, CCDC169, CCDC17, CCDC184, CCDC190, CCDC40, CCDC54, CCDC74A, CCDC74B, CCDC78, CCDC8, CCNA1, CCND1, CD55, CDC16, CDC42EP3, CDH13, CDH8, CDK10, CDK15, CDK20, CDK5RAP3, CDKAL1, CDKN1C, CEACAM20, CEL, CELF4, CELF5, CELSR1, CEMIP, CEP104, CEP164, CEP250, CEP89, CERK, CERS4, CES3, CFAP141, CFAP157, CFAP299, CFAP46, CFAP47, CFAP65, CFAP77, CGB5, CGB7, CHAD, CHADL, CHAT, CHD3, CHFR, CHGA, CHL1, CHMP1B, CHRDL1, CHRM1, CHRNA10, CHRNA6, CHRNB2, CHRNE, CHSY3, CIAPIN1, CIDEC, CILP, CIMIP2A, CIMIP2C, CKAP4, CLDN16, CLDN2, CLEC11A, CLMN, CMC2, CMTM8, CNNM1, CNOT11, CNTN6, CNTNAP3, COBL, COG4, COL13A1, COL1A1, COL22A1, COL26A1, COL5A1, COL5A3, COL6A1, COPS7B, COPS8, COPZ2, COQ9, CORO2B, CORO6, COX7A2L, COX7B2, CPN2, CPQ, CPT1A, CPXCR1, CPXM1, CRABP1, CREB3L1, CRELD2, CRYBA2, CRYBB3, CRYGA, CRYGS, CRYL1, CRYM, CSF3, CSMD1, CSN2, CSPG4, CST1, CST11, CST2, CST9, CT45A1, CT47A11, CTDSP2, CTRB2, CUEDC1, CUX1, CXCL1, CXCL3, CXCL5, CXCL8, CXorf51A, CYB5A, CYFIP1, CYP39A1, CYTL1, DBN1, DCC, DDN, DDX19B, DDX23, DDX25, DDX43, DEFA1B, DEFB135, DELE1, DERA, DERL2, DGCR8, DMC1, DNAAF10, DNAH11, DNAH12, DNAI7, DNAJA4, DNAJB5, DNAJC15, DNER, DOCK3, DOK4, DOP1B, DPH2, DPP6, DPPA2, DPRX, DPYSL4, DRGX, DTX4, DUSP18, DUSP8, DYNLL2, DYNLT3, EBF2, ECD, EEF1AKMT1, EFNA5, EGF, EHD4, EHMT1, EIF2B5, ELAPOR2, ELAVL4, ELFN2, ELOC, EMC8, ENAM, ENOSF1, ENOX1, ENPP3, ENPP5, EPCIP, EPHA2, EPHA6, EPHA8, EPM2A, EPYC, ERC1, ERVFRD-1, EWSR1, EXO5, EXOSC6, EYA1, EZH1, F2RL3, F7, FABP4, FABP6, FADS1, FAM110D, FAM120C, FAM133A, FAM135B, FAM193B, FAM222A, FAM234B, FAM241B, FAM32A, FAM81A, FAM86B1, FAM9C, FBLL1, FBN3, FBXL16, FBXO15, FBXO17, FCHSD1, FECH, FFAR2, FGF10, FGF12, FGF5, FGFR4, FHOD3, FIBCD1, FKBP10, FKBP1B, FNDC5, FOSL2, FOXA3, FOXF2, FOXH1, FOXL2, FOXL2NB, FOXR1, FRMD5, FRMPD4, FRY, FSD2, FUCA2, FXN, FXYD7, FZD1, FZD4, FZD5, FZD7, GABBR2, GABRA2, GABRA3, GABRA5, GABRB2, GABRG1, GABRG2, GABRR1, GAD1, GAGE1, GAGE12D, GAGE12F, GAGE12J, GAGE13, GAGE2B, GAGE2C, GAGE2D, GAGE4, GAL, GAL3ST3, GALNT12, GALNT15, GALNT3, GALNT8, GAPDHS, GAR1, GATD1, GBA2, GBA3, GBX2, GCK, GCNT2, GCNT3, GGACT, GIPC3, GIT2, GKN1, GLB1L2, GLOD4, GLP1R, GLRB, GNAL, GNAZ, GNB5, GNG11, GNGT1, GOLGA2, GORASP1, GORASP2, GOSR2, GPC1, GPHN, GPM6A, GPR101, GPR135, GPR143, GPR150, GPR158, GPR179, GPR19, GPR27, GPR52, GPR63, GPRC5A, GPRC5B, GREB1, GRIA2, GRIN2B, GRM2, GRM3, GRP, GRTP1, GSG1L, GSPT2, GTF2H5, GUCA1B, GXYLT2, H2AC14, H2AC16, H2BC11, H2BC17, H3C13, H3C4, H4C13, HABP4, HADHB, HAO2, HAPLN4, HARS2, HBQ1, HCN4, HDAC3, HECW1, HEPACAM, HES1, HES3, HGSNAT, HHAT, HHIPL1, HINT1, HMGXB3, HNRNPA0, HOGA1, HORMAD1, HORMAD2, HOXA11, HOXA2, HOXA3, HOXA4, HOXA5, HOXA6, HOXB1, HOXC10, HOXC9, HPGD, HPS5, HS3ST1, HS6ST3, HSD17B1, HSF2BP, HSF4, HSPA1A, HSPA1B, HSPE1, HTR1F, HTR4, HTR6, IAPP, IER3IP1, IFNA13, IFNA21, IFNA8, IFNE, IFT56, IGDCC4, IGF1R, IGSF1, IGSF10, IL11, IL17A, IL17D, IL17F, IL17RD, IL23R, ILDR2, ILKAP, INSIG1, INSL5, INSL6, INSR, INTS9, IRF4, IRGQ, IRX1, ITGA10, ITGA9, ITM2C, IVNS1ABP, JADE2, JAZF1, JPH2, KALRN, KAZALD1, KBTBD11, KCNA1, KCNA2, KCNA7, KCNB2, KCND2, KCNE1, KCNE2, KCNG2, KCNH5, KCNH7, KCNJ11, KCNJ16, KCNMB4, KCNN4, KCNRG, KCNS1, KCNU1, KCP, KCTD10, KGD4, KIAA0408, KIF1A, KIF25, KIT, KLHL10, KLHL13, KLHL18, KLHL30, KLHL41, KRT20, KRT27, KRTAP13-2, KRTAP4-1, KRTAP4-2, KRTAP5-1, LAMC3, LAMTOR5, LARGE1, LCAT, LDHAL6B, LDLR, LEMD1, LENG8, LGALS12, LHFPL3, LHX5, LHX6, LHX9, LIPI, LMBR1L, LMO1, LOC391322, LOXL3, LOXL4, LPAR2, LPAR3, LPCAT1, LPIN3, LRATD2, LRRC15, LRRC30, LRRC39, LRRC43, LRRN4CL, LRRTM4, LSM1, LSM3, LTK, LTO1, LUC7L, LY6G5B, LYG2, LYPD1, LYRM9, MAEL, MAGEA1, MAGEA11, MAGEA3, MAGEA4, MAGEA6, MAGEA8, MAGEB16, MAGEC2, MAGI1, MAL, MAMDC2, MANBA, MAP2K6, MAP3K19, MAP6, MAP7D2, MAPK8IP2, MAT1A, MAT2A, MATCAP1, MATN1, MBD1, MBD6, MBOAT1, MCF2L, MDFI, MEGF6, MEIS3, METTL17, METTL9, MFAP2, MGP, MGST1, MIDEAS, MLANA, MMP15, MMP2, MNMIP1, MOB3B, MOGAT1, MORN5, MPPE1, MRAP2, MRAS, MRGPRX2, MRGPRX3, MRPL22, MRPL44, MRPS28, MRPS6, MRPS7, MSANTD3, MTCH2, MTCL2, MTHFD1L, MTHFSD, MTMR1, MTMR8, MTTP, MUC12, MUC13, MUSTN1, MXRA7, MYCN, MYL12A, MYL12B, MYL3, MYO16, MYO5B, MYOM2, MYRIP, NAA38, NACAD, NAGS, NARS1, NAXD, NCAM1, NDUFAB1, NDUFB3, NEDD9, NEFL, NEURL1, NEUROD4, NFATC4, NFIC, NFRKB, NHEJ1, NHLRC1, NICN1, NINL, NIT2, NKAIN1, NKAIN4, NKX2-2, NKX2-8, NKX3-2, NLRP11, NLRP14, NLRP4, NMBR, NOL6, NOS1AP, NOX4, NPAS2, NPFF, NPFFR2, NPM2, NPPB, NPR2, NPR3, NPTX1, NR2E1, NR2F1, NRIP3, NRK, NRXN2, NT5C1B, NTN1, NUTM2G, NXN, NYAP2, NYNRIN, OAZ2, ODAD1, ODAM, ODF2, OLFM1, OLFML2A, OLIG2, OMG, OR10A5, OR10A6, OR11H4, OR12D3, OR13C4, OR13C8, OR14A16, OR1F1, OR1J2, OR1L1, OR1N1, OR1N2, OR1Q1, OR2M5, OR2T35, OR2T6, OR4X1, OR52B6, OR52I2, OR56A3, OR56A5, OR56B4, OR5A1, OR5T2, OR6K2, OR6N2, OR7D2, OR8A1, OR8B12, OR8D2, OR8G5, OR8J3, OR8S1, OSBP2, OSBPL6, OSBPL7, OSBPL9, OSCP1, OTC, OTOS, P3H2, PAIP2B, PAM, PANX3, PARD6G, PARL, PARP16, PASD1, PCDHA1, PCDHA5, PCDHA6, PCDHB1, PCDHB10, PCDHB5, PCDHB7, PCDHGB6, PCDHGC3, PCNT, PCSK1, PCSK1N, PCSK6, PDE4B, PDE6A, PDE6D, PDE7B, PDF, PDK4, PDLIM3, PDRG1, PDZD7, PF4, PFKFB3, PGCKA1, PHACTR3, PHETA2, PHF5A, PHF8, PHGDH, PHLDA2, PHYHIPL, PI4KA, PIGL, PIGW, PINX1, PITHD1, PITRM1, PKDCC, PLAAT5, PLEKHB1, PLEKHG4B, PLIN1, PLLP, PLPP4, PLPPR1, PMFBP1, PNLDC1, PNMA3, PNMA5, PNPLA3, PNPLA4, POFUT1, POGK, POLR2J2, POLR2J3, POU1F1, POU2F1, POU6F2, PPBP, PPEF1, PPIP5K1, PPM1H, PPP1R15A, PPP1R27, PRAMEF8, PRB1, PRB2, PRCD, PRDM16, PRDX1, PRG4, PRKAB1, PRKAG1, PRKAG2, PROSER1, PRPF4, PRR23B, PRSS35, PRSS48, PTEN, PTGER1, PTGIS, PTGR1, PTGR3, PTPRF, PTPRR, PURG, PWP1, PXDC1, PXN, PYGO1, PYROXD2, QSOX2, RAB11FIP1, RAB38, RAB40B, RAB7A, RAD21L1, RADIL, RAMP1, RAPSN, RASA3, RASSF1, RASSF9, RBM11, RBM20, RBM46, RBMXL3, RDH5, RELL1, RELL2, RELN, RERE, RGR, RGS3, RGS7, RHAG, RHBDF1, RHBDL1, RHOXF2B, RHPN2, RIMS2, RIPK1, RIPPLY3, RMDN3, RNF114, RNF144B, RPL22L1, RPRD2, RPRM, RSPH14, RSPO4, RTL4, RTP1, RTRAF, RTTN, SAGE1, SALL2, SALL3, SAMD13, SAP30, SCCPDH, SCLY, SCN5A, SCN7A, SCUBE2, SDC3, SDCBP, SDK2, SEC14L5, SEMA4C, SEPTIN4, SERP2, SERPINB6, SERPINE2, SEZ6, SFRP1, SFSWAP, SFT2D3, SFXN2, SH2D5, SH3BGR, SH3BP2, SH3BP4, SH3TC2, SHC2, SIK1, SIM1, SIX2, SIX6, SLC14A2, SLC16A5, SLC17A6, SLC17A8, SLC18B1, SLC20A2, SLC22A1, SLC22A4, SLC25A25, SLC26A4, SLC29A4, SLC30A8, SLC35D2, SLC38A3, SLC38A7, SLC41A1, SLC43A3, SLC67A2, SLC6A16, SLC7A11, SLC7A6, SLC9A4, SLC9C1, SLCO1B1, SLIT1, SMARCD1, SMARCD3, SMG6, SMIM20, SMIM21, SMURF1, SNAI2, SNCA, SNRPD1, SNRPG, SNX27, SOBP, SOCS6, SOX1, SOX9, SPA17, SPAG8, SPANXN3, SPATS1, SPDYE6, SPP1, SPRN, SPRY1, SPTBN4, SRRM3, SRSF9, SSTR1, ST8SIA2, STAU1, STK36, STMN3, STOML3, STOX1, STPG2, STPG4, STRADB, STRIP1, STX1A, SUCLG1, SUFU, SULT4A1, SUMO4, SUPT4H1, SURF4, SV2B, SYNE2, SYNE3, SYNJ2, SYNM, SYT16, SYTL4, TAAR9, TAF7L, TAMM41, TAS2R40, TBC1D8, TBKBP1, TBX19, TCF21, TCF23, TCHP, TDRKH, TDRP, TEAD2, TEAD3, TEKTIP1, TENT5D, TERT, TESMIN, TEX13B, TEX38, TF, TFAP2A, TFAP2C, TFAP2E, TGIF1, TGIF2LY, TGM4, TGM6, THBS2, THOC3, THRB, TIGAR, TIMCC, TIMP3, TKTL1, TKTL2, TLCD4, TLL2, TLX3, TM6SF2, TMC2, TMED4, TMEM100, TMEM120B, TMEM171, TMEM178A, TMEM186, TMEM204, TMEM212, TMEM215, TMEM220, TMEM252, TMEM44, TMEM63A, TMEM72, TMLHE, TMPRSS15, TNFRSF10C, TNFRSF10D, TOMM22, TOMM5, TP53I3, TP53TG3B, TPD52, TPGS2, TREH, TRIAP1, TRIB3, TRIL, TRIM32, TRIM41, TRIM42, TRIM48, TRIM49D2, TRIM63, TRO, TRPC7, TRPM1, TRPM3, TRPM4, TRPM5, TRUB2, TSC1, TSLIG3A, TSNAXIP1, TSPAN13, TSPAN14, TSPAN8, TSPEAR, TTC28, TTC39A, TTC4, TTYH1, TUBA3C, TUBA3D, TULP1, TYR, TYW2, UBAC2, UBE2N, UBTFL1, UCN2, UCP1, UGT1A3, ULBP1, UNG, UNKL, UPK2, UPP2, UQCC1, UQCC6, UQCRB, UQCRFS1, UQCRH, UQCRHL, USP17L2, USP22, VDAC3, VEPH1, VGF, VILL, VMA12, VMA22, VMP1, VSX1, VTN, VWA3B, VWA5B2, WDR59, WFDC1, WNK2, WSCD2, WT1, WTIP, WWOX, XAGE1B, XAGE5, XKR9, XXYLT1, YBX2, YPEL1, YPEL4, YRDC, ZCCHC24, ZDHHC15, ZDHHC23, ZDHHC7, ZFAND2A, ZFAND5, ZFP64, ZHX2, ZMAT4, ZMIZ1, ZNF114, ZNF132, ZNF133, ZNF18, ZNF212, ZNF275, ZNF276, ZNF385B, ZNF479, ZNF532, ZNF556, ZNF592, ZNF629, ZNF662, ZNF71, ZNF727, ZNF792, ZNF814, ZNF875, ZNRF3, ZNRF4, ZSWIM2, ZSWIM7

Column: pone.0170025.s003.xls-Mitotic_cell_cycle-Symbol
Genes (57): AURKB, CBX7, CCDC137, CCNE1, CDCA3, CDCA4, CDCA8, CDK4, CENPO, CHAF1A, CKS2, CTPS1, DBF4B, DCTPP1, DEPTOR, DTYMK, EIF4A1, FANCG, GINS2, H2AZ1, HNRNPL, HROB, JPT1, KIF22, KPNA2, LIG1, LMNB2, MAP6D1, MTFP1, NR3C2, NTN4, PGAM1, PKMYT1, PKN3, PLK1, POC1A, PPIH, PPM1G, PSMC3IP, PTTG1, RAN, RHEBL1, SAE1, SKA1, SLC26A6, SNX1, SUV39H1, TEDC2, TRAIP, TROAP, TUBA1B, TUBA1C, TYMS, UBE2S, WDR62, WDR77, ZC3HC1

Column: pone.0170025.s003.xls-Interferons-Symbol
Genes (52): ANO7, APOL6, BST2, BTN3A2, CMPK2, DDX60, DDX60L, DTX3L, EIF2AK2, ERAP1, FAM111A, GBP3, GTF3C2, HELZ2, HERC5, HERC6, IFI44, IFI44L, IFIH1, IFIT1, IFIT2, IFIT3, IFIT5, LACTB, LAP3, NMI, NT5DC2, OAS1, OAS2, OAS3, PARP12, PARP14, PARP9, PCGF5, PSMB8, RIGI, RNF213, RSAD2, SAMD9, SAMD9L, SP100, SP110, STAT1, TLR3, TRIM14, TRIM21, TRIM34, TRIM5, UBE2L6, USP18, XAF1, ZNFX1
